Paper: PMC11808150 (part 2 of 4)
Gene lists read by software from the paper's tables and supplementary files (Rummagene). Names were converted to human gene symbols, whatever the organism studied; row order is not kept.

Column: Table4.xlsx-Table_S4A_liver_DEGs_BPA_40umol-Human_gene_stable_ID
Genes (324): A2M, A2ML1, ABCA1, ABHD2, ACACA, ACADL, ACLY, ACO1, ACSL4, ACSL5, ACVR2A, ADAM21, ADAMTS5, ADCY9, AGO3, AGPAT3, AKR1E2, AMPD2, ANKFY1, ANP32B, ANXA6, AP2A1, APOB, AQP5, ARHGAP5, ARHGEF17, ARL6IP5, ARL8B, ASH1L, B3GALT1, B3GNT2, B4GALT1, B4GALT2, BCCIP, BCKDK, BEST3, BLTP1, BOK, C16orf96, C3, C4A, C6, CBARP, CCDC83, CCT2, CDH2, CES3, CHCHD10, CHKB, CIAO2B, CIBAR1, CIC, CITED4, CLHC1, CLIC4, COA8, COBL, CORO2A, COX18, CPD, CPN1, CPT1B, CRB2, CRYBG1, CTDSPL2, CYGB, DCLK2, DDC, DDIT4, DDR2, DIXDC1, DLG5, DNAJB2, DPP3, DTWD1, DTX4, DUSP7, EFNA1, EGFR, EIF4EBP1, ELOB, EPB41L2, ERICH3, ERRFI1, ESR1, ETS2, EXOSC5, F11R, FAM20A, FAM20C, FAM43A, FARP1, FASN, FAT1, FBLN5, FBXO2, FGGY, FLNB, FLT1, FOXJ3, FOXO1, FRZB, FZD8, GALNT2, GBE1, GDE1, GDPD4, GFRA1, GGCX, GNL3L, GPC4, GPD1, GPN1, GRAMD4, H6PD, HECTD4, HGH1, HIBCH, HIPK3, HMG20A, HS3ST6, HYKK, HYPK, IDH1, IQGAP2, IQSEC1, IREB2, IRGC, ITIH3, ITPKB, KCNG3, KLHL25, KLHL32, KMT2C, LAMTOR3, LAMTOR5, LGALS2, LMBR1L, LMF2, LPL, LRBA, LRP8, LRRC42, LSR, LUZP1, LYVE1, MAGED4B, MAP3K11, MAP3K21, MAPK1, MAPK4, MAPK8IP2, MAPKAPK5, MCRIP2, MED24, MGA, MGAM2, MGAT4B, MMP14, MMP15, MMP20, MOGAT1, MOV10, MRPL9, MSI2, MST1R, MTHFD1, MYC, MYCL, MYH7, MYO1B, MYO5B, MYO6, NACA, NCOA2, NDFIP2, NDRG1, NFAT5, NFIL3, NFIX, NFS1, NMRK2, NMT2, NR3C1, NRN1L, NRTN, NSA2, NT5C3A, NT5C3B, NTN1, NUP54, OAF, OSGEP, P2RX2, P2RY1, PABPC4, PAFAH1B1, PAIP2, PCBP4, PDCD2L, PDIA5, PFDN1, PHF10, PHF11, PHGDH, PIK3R1, PIM3, PIP4P1, PLA2G15, PLA2G4C, PLEKHG7, PLEKHH3, PLXNA2, PLXNB1, PMEPA1, PNLIPRP3, PNO1, POLK, POLR3F, POMZP3, POP4, POU2F1, PPM1E, PRKACG, PSKH1, PSMG1, PTPN9, PTPRF, PVALB, PXDN, RAB27A, RALGPS1, RCL1, REG1A, RHBDD3, RIPPLY2, RNF19B, ROBO1, ROCK2, ROR1, RPL12, RPL18, RPL28, RPL29, RPL35A, RPL37, RPLP2, RPS24, RPS28, RPS6KL1, RPSA, RTN1, SACK1H, SALL1, SAMD14, SAT1, SBNO2, SCAP, SCCPDH, SCRIB, SDR16C5, SEMA3B, SEMA4G, SGSM1, SHROOM2, SIK2, SIRAL1, SLC16A13, SLC16A6, SLC25A1, SLC38A3, SLC38A4, SLC41A3, SLC4A3, SLC7A3, SLC7A5, SMAD3, SNX17, SNX22, SNX8, SOAT1, SOD3, SPRED1, SREBF1, SSTR2, SSX2IP, ST3GAL2, STAC3, STARD13, STRN, SULT1A4, SUPT4H1, SVEP1, TATDN3, TBCA, TCIM, TEAD1, TENT4A, TENT5A, TENT5B, TGFBR1, TLCD3A, TMED5, TMEM230, TMEM263, TOMM70, TPRKB, TRIB1, TTF1, TUBB4B, UBR4, UBXN11, UNG, VEGFA, XDH, YJU2B, ZBTB4, ZC3H12B, ZFHX4, ZFYVE9, ZHX3, ZMIZ1, ZNF593, ZNF609

Column: Table4.xlsx-Table_S4A_liver_DEGs_BPA_40umol-Human_gene_name
Genes (326): A2M, A2ML1, ABCA1, ABHD2, ACACA, ACADL, ACLY, ACO1, ACSL4, ACSL5, ACVR2A, ADAM21, ADAMTS5, ADCY9, AGO3, AGPAT3, AKR1E2, AMPD2, ANKFY1, ANP32B, ANXA6, AP2A1, APOB, AQP5, ARHGAP5, ARHGEF17, ARL6IP5, ARL8B, ASH1L, B3GALT1, B3GNT2, B4GALT1, B4GALT2, BCCIP, BCKDK, BEST3, BLTP1, BOK, C16orf96, C3, C4A, C6, CBARP, CCDC83, CCT2, CDH2, CES3, CHCHD10, CHKB, CIAO2B, CIBAR1, CIC, CITED4, CLHC1, CLIC4, COA8, COBL, CORO2A, COX18, CPD, CPN1, CPT1B, CRB2, CRYBG1, CTDSPL2, CYGB, DCLK2, DDC, DDIT4, DDR2, DIXDC1, DLG5, DNAJB2, DPP3, DTWD1, DTX4, DUSP7, EFNA1, EGFR, EIF4EBP1, ELOB, EPB41L2, ERICH3, ERRFI1, ESR1, ETS2, EXOSC5, F11R, FAM20A, FAM20C, FAM43A, FARP1, FASN, FAT1, FBLN5, FBXO2, FGGY, FLNB, FLT1, FOXJ3, FOXO1, FRZB, FZD8, GALNT2, GBE1, GDE1, GDPD4, GFRA1, GGCX, GNL3L, GPC4, GPD1, GPN1, GRAMD4, H6PD, HECTD4, HGH1, HIBCH, HIPK3, HMG20A, HS3ST6, HYKK, HYPK, IDH1, IQGAP2, IQSEC1, IREB2, IRGC, ITIH3, ITPKB, KCNG3, KLHL23, KLHL25, KLHL32, KMT2C, LAMTOR3, LAMTOR5, LGALS2, LMBR1L, LMF2, LPL, LRBA, LRP8, LRRC42, LSR, LUZP1, LYVE1, MAGED4B, MAP3K11, MAP3K21, MAPK1, MAPK4, MAPK8IP2, MAPKAPK5, MCRIP2, MED24, MGA, MGAM2, MGAT4B, MMP14, MMP15, MMP20, MOGAT1, MOV10, MRPL9, MSI2, MST1R, MTHFD1, MYC, MYCL, MYH7, MYO1B, MYO5B, MYO6, NACA, NCOA2, NDFIP2, NDRG1, NFAT5, NFIL3, NFIX, NFS1, NMRK2, NMT2, NR3C1, NRN1L, NRTN, NSA2, NT5C3A, NT5C3B, NTN1, NUP54, OAF, OSGEP, P2RX2, P2RY1, PABPC4, PAFAH1B1, PAIP2, PCBP4, PDCD2L, PDIA5, PFDN1, PHF10, PHF11, PHGDH, PIK3R1, PIM3, PIP4P1, PLA2G15, PLA2G4C, PLEKHG7, PLEKHH3, PLXNA2, PLXNB1, PMEPA1, PNLIPRP3, PNO1, POLK, POLR3F, POMZP3, POP4, POU2F1, PPM1E, PRKACG, PSKH1, PSMG1, PTPN9, PTPRF, PVALB, PXDN, RAB27A, RALGPS1, RCL1, REG1A, RFLNA, RHBDD3, RIPPLY2, RNF19B, ROBO1, ROCK2, ROR1, RPL12, RPL18, RPL28, RPL29, RPL35A, RPL37, RPLP2, RPS24, RPS28, RPS6KL1, RPSA, RTN1, SACK1H, SALL1, SAMD14, SAT1, SBNO2, SCAP, SCCPDH, SCRIB, SDR16C5, SEMA3B, SEMA4G, SGSM1, SHROOM2, SIK2, SIRAL1, SLC16A13, SLC16A6, SLC25A1, SLC38A3, SLC38A4, SLC41A3, SLC4A3, SLC7A3, SLC7A5, SMAD3, SNX17, SNX22, SNX8, SOAT1, SOD3, SPRED1, SREBF1, SSTR2, SSX2IP, ST3GAL2, STAC3, STARD13, STRN, SULT1A4, SUPT4H1, SVEP1, TATDN3, TBCA, TCIM, TEAD1, TENT4A, TENT5A, TENT5B, TGFBR1, TLCD3A, TMED5, TMEM230, TMEM263, TOMM70, TPRKB, TRIB1, TTF1, TUBB4B, UBR4, UBXN11, UNG, VEGFA, XDH, YJU2B, ZBTB4, ZC3H12B, ZFHX4, ZFYVE9, ZHX3, ZMIZ1, ZNF593, ZNF609

Column: Table4.xlsx-Table_S4B-live_DEGs_BPA_200umol-Human_gene_stable_ID
Genes (2190): A1CF, A2M, AAMP, AASS, AATF, ABAT, ABCA1, ABCA3, ABCA4, ABCB11, ABCB9, ABCC11, ABCD2, ABCD4, ABCE1, ABCF3, ABCG4, ABHD10, ABHD12B, ABHD14A, ABHD2, ABITRAM, ABT1, ABTB2, ACAA2, ACACA, ACADS, ACBD3, ACBD7, ACER2, ACKR3, ACLY, ACMSD, ACO1, ACO2, ACOT11, ACOX1, ACOX3, ACP2, ACSBG2, ACSF2, ACSL1, ACSM4, ACTA1, ACTG1, ACTN1, ACTN3, ACTR8, ACVR2A, ACVR2B, ACVRL1, ADAM21, ADAM28, ADAM9, ADAMTSL1, ADAT1, ADCY6, ADGRA3, ADGRD1, ADH1B, ADIPOR2, ADO, ADPRM, AFAP1L1, AFF1, AFG2A, AGFG2, AGPAT2, AGPAT3, AGPS, AGTPBP1, AGXT, AHSA1, AIFM2, AIG1, AIMP1, AIRIM, AJUBA, AK6, AKIRIN2, AKR7L, ALDH18A1, ALDH1L1, ALDH2, ALDH5A1, ALDH8A1, ALDOA, ALDOB, ALG11, ALG1L2, ALG2, ALG5, ALKBH1, ALKBH4, ALKBH7, ALKBH8, AMD1, AMDHD1, AMDHD2, AMPD2, ANGPT2, ANGPTL1, ANGPTL3, ANKDD1A, ANKFY1, ANKLE2, ANKRD1, ANKRD13C, ANKRD22, ANKRD6, ANKZF1, ANO4, ANO7, ANTXR2, ANXA13, ANXA6, AOX1, AP1B1, AP2A1, AP2M1, AP3M1, AP3S1, APBA2, APOA1, APOB, APOO, APP, AQP11, AQP12B, AQP3, AQP5, AR, ARCN1, ARF5, ARFGAP1, ARFGAP3, ARFGEF2, ARFIP2, ARG1, ARHGAP11B, ARHGAP18, ARHGAP5, ARHGEF16, ARHGEF17, ARHGEF2, ARHGEF26, ARHGEF28, ARHGEF38, ARHGEF5, ARID3B, ARL1, ARL14EP, ARL14EPL, ARL4A, ARMC2, ARMH3, ARRDC3, ARV1, AS3MT, ASAP2, ASMTL, ASPDH, ASS1, ASTN2, ATF5, ATG101, ATG12, ATG13, ATG2A, ATG2B, ATG4B, ATP11A, ATP13A1, ATP1B3, ATP2C1, ATP5MF-PTCD1, ATP6V0A2, ATP7B, ATRN, ATXN1, ATXN10, ATXN7L2, AURKAIP1, AXIN2, B3GALT1, B3GAT3, B3GNT2, B3GNT5, B4GALT1, B4GALT5, B4GALT7, B9D2, BACE1, BACH1, BAG3, BAIAP2, BAIAP2L1, BCAR3, BCCIP, BCDIN3D, BCKDK, BCL2, BCL2L10, BCL2L13, BCL3, BCO2, BCOR, BEND3, BEST3, BET1L, BFAR, BHLHA15, BHLHE40, BHMT2, BICC1, BKGD, BLM, BLTP3B, BLZF1, BMP1, BMPR2, BMS1, BNIP1, BOK, BOLA2, BOLA3, BOP1, BPNT1, BRAT1, BRF1, BRF2, BRIX1, BRPF3, BTBD10, BTBD7, BTD, BTF3L4, BTG3, BUD23, BYSL, BZW1, C11orf98, C12orf57, C16orf96, C18orf32, C1D, C1GALT1C1, C1QBP, C2orf76, C3, C4A, C6, C6orf58, C8orf76, C8orf82, C9, C9orf85, CA4, CACNA1A, CACNB1, CACNB2, CAD, CADM1, CALCOCO2, CALU, CAMSAP1, CANT1, CAPN1, CAPN11, CAPN2, CAPN9, CAPNS2, CARHSP1, CARNMT1, CARS1, CASQ2, CAST, CAT, CAVIN3, CBLN3, CBR3, CBX2, CC2D1B, CCDC126, CCDC134, CCDC142, CCDC149, CCDC167, CCDC25, CCDC39, CCDC43, CCDC59, CCDC77, CCDC86, CCDC90B, CCND1, CCNF, CCNG2, CCNI, CCSER1, CCT2, CD302, CDADC1, CDC123, CDC26, CDC42EP1, CDH2, CDK5RAP3, CDK7, CDKAL1, CDKL5, CDO1, CDR2, CDYL2, CEBPA, CEBPZ, CECR2, CEL, CELA1, CELA2B, CENPX, CEP164, CEP78, CEPT1, CERS1, CERS2, CERT1, CES3, CETP, CFI, CGN, CH25H, CHCHD10, CHCHD5, CHD9, CHEK2, CHID1, CHKA, CHKB, CHLSN, CHMP6, CHRM5, CHST12, CHUK, CIAO2B, CIAO3, CIAPIN1, CIART, CIC, CISD2, CISH, CITED4, CKS1B, CLCN3, CLDN10, CLDN15, CLDN8, CLDND1, CLGN, CLIC4, CLK1, CLK2, CLNS1A, CLPP, CLPTM1L, CLYBL, CMAS, CMSS1, CNKSR1, CNN3, CNNM4, CNOT6L, CNP, CNPPD1, CNTN5, COA5, COBLL1, COG1, COG2, COG3, COG6, COLQ, COPA, COPB1, COPB2, COPE, COPG2, COPS3, COPZ2, COQ5, CORO2A, COX11, COX4I2, CP, CPA1, CPA2, CPA6, CPB1, CPN1, CPNE3, CPNE8, CPOX, CPT1A, CPT1B, CPT2, CPTP, CPZ, CREB3, CREB3L2, CREB3L4, CREB5, CREBL2, CRELD2, CROCC, CROT, CRTAP, CRTC3, CRYBG1, CRYBG2, CSF3, CSMD3, CSRNP1, CSTPP1, CT55, CTBP2, CTBS, CTDSPL2, CTNNA1, CTNNB1, CTNND1, CTPS1, CTRB1, CTRL, CTSC, CTU2, CUEDC1, CWC15, CYB561D2, CYB5D2, CYB5R2, CYP2R1, CYP2U1, CYP46A1, CYP4V2, CYP4X1, CYP51A1, CYP7A1, CYP7B1, CZIB, DAAM1, DAG1, DAGLA, DAP, DBN1, DCAF1, DCAF13, DCBLD2, DCXR, DDAH1, DDB2, DDC, DDIT3, DDX10, DDX18, DDX24, DDX27, DDX31, DDX47, DDX49, DDX52, DDX54, DDX55, DDX56, DDX6, DEF8, DENND11, DENND4A, DENND4C, DENND5B, DENR, DEPTOR, DGAT1, DGAT2, DGKI, DHCR7, DHDDS, DHFR, DHH, DHODH, DHRS1, DHRS13, DHRS9, DHX15, DHX33, DHX36, DHX37, DHX40, DIABLO, DIMT1, DIO1, DIO2, DIP2A, DIS3, DKC1, DLG2, DLG3, DLG5, DMD, DMGDH, DNAJB12, DNAJB2, DNAJB5, DNAJB8, DNAJC1, DNAJC13, DNAJC19, DNAJC2, DNAJC21, DNAJC22, DNAJC25, DNAJC30, DNAL4, DNASE2B, DNM1L, DNMT1, DNTTIP2, DOCK3, DOCK9, DOP1B, DPF3, DPH1, DPH2, DPH3, DPH6, DPM1, DPM2, DPM3, DPY19L3, DR1, DRC7, DRG1, DRG2, DSE, DSP, DSTYK, DTNBP1, DTWD1, DTX4, DUS1L, DUS2, DUS3L, DUS4L, DUSP12, DUSP4, DUSP5, DUSP7, DYM, DYNC1I2, DYNLT2B, DZIP3, E2F3, EAF2, EBAG9, EBNA1BP2, ECE1, ECI2, EDEM2, EEA1, EEF1AKMT1, EEF1AKMT2, EEF1E1, EEPD1, EFCAB10, EFCAB7, EFNB2, EGFR, EHD3, EHHADH, EIF1AX, EIF2A, EIF2AK3, EIF2B1, EIF2B4, EIF2S1, EIF2S3B, EIF3J, EIF4A2, EIF4E, EIF4EBP1, EIF5, ELAC1, ELAC2, ELAPOR2, ELAVL1, ELL, ELL2, ELOA2, ELOF1, ELOVL3, ELOVL6, ELP1, ELP3, ELP6, EMC8, EMG1, EML4, ENDOD1, ENDOG, ENDOV, ENPP1, ENPP2, ENTPD2, ENTPD4, ENTPD7, EPB41L2, EPB41L4B, EPHX2, EPHX3, EPN3, EPO, EPRS1, EPS8L1, EPS8L2, EPS8L3, ERBB2, ERBB4, ERF, ERGIC3, ERICH1, ERICH3, ERLEC1, ERLIN1, ERN2, ERO1B, ERP27, ERRFI1, ESF1, ESR1, ESR2, ESRP2, ETF1, ETV7, EXD2, EXOSC10, EXOSC2, EXOSC3, EXOSC4, EXOSC5, EXOSC6, EXOSC8, EXOSC9, EZH1, EZR, F9, FAAH2, FABP1, FABP12, FABP6, FAM107A, FAM110A, FAM111A, FAM114A1, FAM114A2, FAM120B, FAM133B, FAM174C, FAM185A, FAM204A, FAM20A, FAM20B, FAM20C, FAM219A, FAM241A, FAM3A, FAM43A, FAM53B, FAM91A1, FANCE, FARP1, FASN, FAT1, FAT3, FAXDC2, FBL, FBLN1, FBLN5, FBP2, FBXO32, FBXO46, FBXO8, FCF1, FDFT1, FDX2, FDXR, FETUB, FGD6, FGF13, FGF5, FGFR1, FGFR3, FGFRL1, FHIT, FHL1, FICD, FILIP1L, FITM2, FKBP11, FKBP14, FKBP3, FKBP9, FLNB, FLRT3, FLT1, FLVCR1, FLVCR2, FN1, FNBP1L, FOLH1, FOS, FOSL1, FOSL2, FOXJ3, FOXK2, FOXRED1, FOXRED2, FPGS, FPGT, FPGT-TNNI3K, FRMD3, FRMD6, FRZB, FSAF1, FTCD, FTCDNL1, FTSJ1, FTSJ3, FURIN, FUT5, FXN, FYN, FZD8, FZD9, G6PD, GADD45A, GADL1, GALE, GALK2, GALNT16, GALNT18, GALNT2, GALNT7, GALT, GAPDH, GAR1, GARRE1, GARS1, GAS1, GAS6, GATAD1, GATB, GBE1, GBGT1, GCC1, GCC2, GCHFR, GCNA, GDNF, GDPD1, GDPD4, GEMIN2, GEMIN4, GEMIN6, GET3, GFPT1, GFRA1, GFRA4, GGCX, GK2, GLCCI1, GLCE, GLMN, GLRX2, GLT8D1, GLUD1, GLYCTK, GLYR1, GMPPA, GNAI2, GNB4, GNE, GNL1, GNL2, GNL3, GNL3L, GNPAT, GOLGA4, GOLGA5, GOLGB1, GOLM2, GOLPH3, GOLT1B, GORAB, GORASP1, GORASP2, GOSR1, GOT1, GPAT3, GPC4, GPC5, GPD1, GPD1L, GPHN, GPN3, GPR108, GPR180, GPR78, GRAMD2A, GRAMD4, GRB10, GREB1L, GRINA, GRM3, GRWD1, GSK3B, GSKIP, GSN, GSPT1, GSTCD, GSTM3, GSTP1, GSTT2B, GTF2A2, GTF3C1, GTPBP1, GTPBP8, GUCA1C, GUCD1, GUSB, GYS2, H6PD, HAAO, HACD1, HACD3, HACL1, HACL2, HADH, HAO1, HAUS2, HDAC4, HDGFL2, HDGFL3, HEATR1, HEATR3, HECTD4, HEMK2, HEPACAM2, HGH1, HHATL, HIF1AN, HIP1, HIPK3, HIVEP1, HK1, HKDC1, HMBS, HMG20A, HMGCR, HNF1A, HNF4A, HNF4G, HNMT, HOGA1, HOMER2, HPDL, HPSE, HS3ST6, HS6ST1, HSCB, HSD11B2, HSD17B7, HSP90B1, HSPA12A, HSPA13, HSPB6, HSPBP1, HTATIP2, HYCC2, HYKK, HYPK, IARS1, IBA57, IBTK, ICAM3, ICE1, IDH1, IDH2, IDUA, IER5, IFFO1, IFT20, IFT22, IFT27, IGDCC4, IGF2, IGFALS, IGFBP1, IGFBP2, IGSF8, IL12RB1, IL18R1, ILDR1, ILK, IMMP1L, IMMP2L, IMP3, IMP4, IMPDH1, INF2, INIP, INPP5B, INPP5J, INSIG1, IP6K2, IPO13, IPO4, IQCB1, IQGAP2, IQSEC1, IREB2, IRF2BP2, IRF9, ISCA2, ISG20, ITGA3, ITGAE, ITGB4, ITIH3, ITPK1, ITPKB, ITPR1, ITPR2, IVNS1ABP, IYD, JAK1, JARID2, JMJD1C, JMJD4, JMJD6, JMJD7, JMY, JUN, JUNB, KAZN, KCNAB3, KCNF1, KCNG3, KCNJ14, KCNJ16, KCNJ2, KCNV1, KCTD13, KCTD9, KDELR2, KDF1, KDM1B, KDM4C, KDM6B, KDSR, KIAA1191, KIAA1549L, KIF17, KIF1B, KIF1C, KIF21A, KIF25, KIF5C, KIT, KLC2, KLC3, KLF16, KLHL2, KLHL24, KLHL25, KLHL32, KMT2E, KNOP1, KPNA2, KREMEN1, KRI1, KTI12, KYNU, LACTB, LAGE3, LAMTOR5, LAP3, LAPTM4B, LARGE2, LAS1L, LATS2, LAYN, LCMT1, LDB3, LENG1, LEPR, LGI2, LGMN, LHPP, LIG3, LIMA1, LIMD2, LIMK2, LIN52, LIN7A, LIN9, LINC02210-CRHR1, LINGO4, LIPA, LIPE, LIPT2, LLGL1, LLGL2, LMAN2, LMAN2L, LMBR1L, LNX1, LONRF1, LONRF3, LPAR6, LPCAT2, LPCAT4, LPIN1, LPIN3, LPL, LRAT, LRATD2, LRCH2, LRMDA, LRRC20, LRRC24, LRRC42, LRRC8A, LSG1, LSM10, LSR, LSS, LTF, LUZP1, LYAR, LYPD1, LYPLA1, LYRM1, LYSMD1, LYSMD2, LYSMD3, LYST, MAFB, MAGED4B, MAGI1, MAGI2, MAK16, MAMSTR, MAOB, MAP1LC3A, MAP2K6, MAP3K11, MAP3K14, MAP3K21, MAP3K5, MAPK1, MAPK14, MAPK15, MAPK3, MAPK4, MAPK7, MAPK8, MAPK8IP2, MAPKAPK3, MARCHF8, MAT1A, MAT2A, MAT2B, MATCAP1, MATCAP2, MBLAC1, MBNL1, MC4R, MCOLN1, MCTP1, MCTS1, MDFI, MDH1, MED13, MED24, MED30, MED31, MED9, MERTK, METAP1D, METRN, METTL17, METTL18, METTL23, METTL24, METTL27, METTL4, METTL5, MFF, MGAM2, MGAT1, MGAT4A, MGAT4B, MIB2, MICAL2, MICU3, MID1, MID1IP1, MIDEAS, MIER2, MINPP1, MIPEP, MITD1, MKX, MLXIPL, MMADHC, MMD, MMGT1, MMP10, MMP14, MMP15, MMP20, MOCS1, MOGAT1, MOGAT2, MORC2, MOV10, MPDU1, MPHOSPH10, MPHOSPH6, MPP7, MPPE1, MPV17L2, MRM1, MRM2, MRPL20, MRPL23, MRPL28, MRPL3, MRPL32, MRPL34, MRPL38, MRPL40, MRPL9, MRPS14, MRPS17, MRPS26, MRTO4, MSN, MSRB3, MST1R, MTAP, MTERF2, MTF1, MTG2, MTHFD1, MTHFR, MTMR7, MTRFR, MTRR, MTSS1, MTUS1, MUL1, MVB12A, MYBBP1A, MYBPC2, MYC, MYCL, MYH14, MYLIP, MYO10, MYO19, MYO1B, MYO1D, MYO5A, MYO5C, MYO6, MYO9B, NAA10, NACC1, NACC2, NAPG, NAT8, NAV2, NBEA, NCDN, NCOA2, NCOA4, NCOR1, NCR3, NDEL1, NDRG1, NDST1, NDST3, NDUFAF1, NDUFAF2, NDUFAF3, NDUFC2-KCTD14, NDUFV1, NECTIN1, NECTIN3, NECTIN4, NEDD4, NELFCD, NENF, NEURL4, NFAT5, NFE2, NFIB, NFIL3, NFIX, NFX1, NGDN, NHP2, NHS, NIBAN2, NID1, NIFK, NIN, NINL, NIPAL4, NKAPL, NME4, NMRK2, NMT2, NOA1, NOB1, NOC3L, NOC4L, NOL10, NOL12, NOL6, NOL7, NOL8, NOL9, NOM1, NOP10, NOP16, NOP2, NOP53, NOP56, NOP58, NOP9, NOTCH3, NOTCH4, NPC1L1, NPM1, NPM3, NPR1, NPR2, NPTN, NR0B2, NR1D1, NR1D2, NR2C2AP, NR2F6, NR3C1, NRDC, NRTN, NRXN2, NSUN2, NSUN5, NSUN6, NT5C3A, NTN1, NTRK1, NUBPL, NUCKS1, NUDT1, NUDT2, NUDT3, NUDT4B, NUFIP1, NUMB, NUP37, NUP54, NUPR1, NVL, NXF3, NXNL2, NXPE3, OAF, OARD1, OCEL1, ODC1, ODF2L, OGFOD1, OGFOD3, OGG1, OLAH, ONECUT1, OPTN, OSBPL5, OSBPL9, OTUD6B, OXCT1, OXLD1, OXSM, P2RY1, P2RY6, PABPC4, PABPN1L, PACS2, PAFAH1B1, PAIP2, PAK1IP1, PALM, PAM, PAQR9, PARPBP, PARS2, PAWR, PBDC1, PC, PCGF1, PCSK5, PCYOX1L, PDAP1, PDCD6, PDE12, PDE4A, PDE6C, PDE8B, PDE9A, PDF, PDGFB, PDGFC, PDIA2, PDK2, PDLIM5, PDP1, PDRG1, PDS5B, PDXK, PECAM1, PEF1, PER2, PES1, PFAS, PFDN1, PFDN4, PFKFB1, PFN2, PGAM4, PGLYRP2, PGM3, PGRMC1, PHACTR1, PHACTR4, PHF10, PHF11, PHGDH, PHKA1, PHKA2, PHKG1, PHLDB2, PHLPP1, PHPT1, PHYHD1, PHYKPL, PI4K2B, PICK1, PIGF, PIGG, PIGH, PIGV, PIGW, PIK3CB, PIK3R1, PIK3R3, PIM3, PINX1, PIP4K2A, PIPOX, PISD, PITHD1, PITPNB, PITPNM2, PITRM1, PLCB3, PLCD1, PLCD3, PLCD4, PLCE1, PLCL2, PLD1, PLEKHA5, PLEKHF2, PLEKHG3, PLEKHG7, PLEKHH1, PLEKHH3, PLEKHJ1, PLIN2, PLPP1, PLPP2, PLPP5, PLPP6, PLS1, PLXNA2, PLXNB1, PLXNB2, PLXNC1, PMPCB, PMS1, PNLIPRP2, PNLIPRP3, PNN, PNO1, PNPLA7, PNPT1, PODN, PODXL, POLG2, POLI, POLR1C, POLR1D, POLR1E, POLR1H, POLR2E, POLR2H, POLR2K, POLR2L, POLR3A, POLR3B, POLR3C, POLR3D, POLR3E, POLR3F, POLR3H, POLR3K, POMZP3, POP4, POP5, PPAN, PPARG, PPARGC1B, PPDPFL, PPFIA3, PPFIBP1, PPIAL4E, PPIP5K2, PPP1R1B, PPP1R3G, PPP1R8, PPRC1, PRAG1, PRDM12, PRDX5, PREB, PRELID3B, PRKAA1, PRKAB1, PRKACA, PRKACG, PRKAG3, PRKAR2B, PRKCA, PRKCD, PRKCE, PRKX, PRMT3, PROS1, PRPS1L1, PRRC1, PSD, PSKH1, PSMC3, PSMD6, PSME3, PSMG1, PSMG3, PTDSS1, PTDSS2, PTER, PTGES3, PTGES3L, PTGES3L-AARSD1, PTGFRN, PTGR1, PTK7, PTPMT1, PTPN3, PTPRD, PTPRF, PTPRK, PTPRU, PTRH2, PTTG1IP, PUM3, PUS1, PUS10, PUS7, PVALB, PXDN, PXMP2, PXYLP1, PYCR2, PYGL, PYGM, QARS1, QKI, QPCT, QSOX1, QTGAL, RAB11FIP3, RAB11FIP4, RAB15, RAB1B, RAB27A, RAB2A, RAB33B, RAB3IP, RAB40B, RAB5IF, RAB8B, RAB9B, RABEP1, RAF1, RALGPS1, RALGPS2, RANBP3, RAP1GAP, RAPH1, RARS1, RASSF1, RASSF10, RASSF7, RB1CC1, RBIS, RBM19, RBMS1, RBP2, RBPJ, RBPMS, RCC1L, RCCD1, RD3, RDH10, RDH13, RDH8, RECQL5, REEP2, REG1A, REST, REV3L, REXO4, RFNG, RHBDF2, RHBDL2, RHOU, RILP, RIN2, RINT1, RIOK1, RIOK2, RIOX1, RIOX2, RIPK3, RIPK4, RIPPLY2, RLIG1, RMDN1, RMND1, RMP64, RNF115, RNF122, RNF130, RNF146, RNF157, RNF185, RNF19B, RNF212, RNF220, RNF38, RNLS, RNPC3, ROBO1, ROBO2, ROCK2, ROGDI, ROR1, RORA, RP1, RPF1, RPF2, RPH3A, RPL5, RPL7L1, RPLP2, RPP25L, RPP30, RPP40, RPRD1B, RPS6KA5, RPS6KL1, RPSA, RRAS, RRN3, RRP12, RRP15, RRP1B, RRP36, RRP7A, RRP9, RRS1, RSAD1, RSL1D1, RSL24D1, RSPH6A, RTCB, RTKN, RTN1, RTN3, RTRAF, RUFY3, RUSF1, RUVBL2, RWDD1, RWDD2B, RWDD4, SACK1A, SACK1E, SACK1H, SACM1L, SALL1, SAMD14, SAMD4A, SARDH, SARS1, SART1, SATB2, SAYSD1, SBDS, SBNO1, SBNO2, SCCPDH, SCFD1, SCP2, SCRIB, SCUBE2, SCYL1, SDAD1, SDC2, SDF4, SDHAF4, SDR16C5, SEC11A, SEC13, SEC22A, SEC22B, SEC31A, SEC31B, SEC61B, SEC61G, SELENBP1, SEMA3B, SEMA4D, SEMA4F, SEMA4G, SEPHS1, SEPTIN10, SERGEF, SERP1, SERPINA4, SERPIND1, SERPINF1, SERPINF2, SETSIP, SFI1, SFMBT2, SGIP1, SGK2, SH3BGRL, SH3D19, SH3PXD2A, SH3PXD2B, SH3RF3, SH3TC1, SHC1, SHMT2, SHOC2, SHQ1, SHROOM2, SIAE, SIK2, SIMC1, SIN3A, SIPA1L2, SIPA1L3, SIRAL1, SIRT5, SLC10A1, SLC10A3, SLC10A7, SLC11A2, SLC12A4, SLC12A6, SLC12A7, SLC12A9, SLC16A1, SLC16A13, SLC16A5, SLC16A6, SLC17A9, SLC19A1, SLC19A3, SLC1A3, SLC1A5, SLC20A1, SLC22A16, SLC22A17, SLC22A23, SLC24A5, SLC25A1, SLC25A10, SLC25A15, SLC25A29, SLC25A36, SLC25A48, SLC25A6, SLC26A2, SLC27A1, SLC27A6, SLC29A1, SLC2A2, SLC2A3, SLC2A5, SLC2A6, SLC30A5, SLC35A2, SLC35A3, SLC35B1, SLC35D1, SLC35E1, SLC35F2, SLC37A2, SLC37A4, SLC38A10, SLC38A4, SLC39A10, SLC39A11, SLC39A14, SLC39A4, SLC3A1, SLC41A2, SLC43A1, SLC45A3, SLC47A2, SLC49A4, SLC4A10, SLC4A2, SLC4A3, SLC4A7, SLC50A1, SLC5A10, SLC66A3, SLC67A1, SLC6A6, SLC6A9, SLC75A1, SLC7A1, SLC7A2, SLC9A7, SLC9B2, SLCO2A1, SLCO3A1, SLMAP, SLX9, SMAD3, SMAP1, SMARCD3, SMCO4, SMIM12, SMIM19, SMIM7, SMTNL2, SMYD4, SMYD5, SNAPC4, SNRPA1, SNRPE, SNTA1, SNTB2, SNU13, SNX1, SNX15, SNX17, SNX24, SOAT1, SOCS2, SOCS3, SOD3, SORT1, SOS2, SOX17, SOX9, SP4, SPATA1, SPATA13, SPDEF, SPHK2, SPOCK2, SPOUT1, SPRED1, SPRING1, SPRYD7, SPTBN1, SPTBN2, SQLE, SRA1, SREBF1, SREBF2, SRM, SRP14, SRP19, SRP68, SRP72, SRSF7, SRSF8, SS18L2, SSB, SSBP3, SSH2, SSR3, SSR4, SSTR2, SSU72, SSUH2, SSX2IP, ST14, ST3GAL1, ST3GAL2, ST3GAL5, ST6GAL2, ST7, STAC3, STARD13, STAT3, STAT5A, STAU2, STK26, STRAP, STRIP2, STRN, STX16, STX18, STX19, STX4, STX5, STXBP2, STXBP6, SUCLG2, SUDS3, SUGCT, SULT1A4, SULT1C4, SUPV3L1, SURF1, SUSD6, SVBP, SYNE3, SYTL1, SZRD1, TACC2, TACR1, TAF1A, TAF1B, TAGAP, TAGLN3, TANC1, TANC2, TAPT1, TARBP1, TATDN3, TBC1D15, TBC1D23, TBC1D8B, TBC1D9, TBK1, TBL1XR1, TBL3, TCEA3, TCEANC2, TCIM, TCTN2, TDG, TDRP, TEAD1, TEAD3, TECR, TEF, TENT4A, TENT5A, TENT5B, TERF2IP, TESK2, TET3, TEX264, TFB2M, TFG, TFRC, TGDS, TGFBR1, TGFBR2, TGM1, TGS1, THAP6, THEM6, THG1L, THOP1, THPO, THRB, THSD1, THUMPD3, TICAM2, TIMM17A, TIMM17B, TIMM22, TIMM29, TIMM44, TIMP2, TINF2, TIPARP, TIPE1, TJP3, TKFC, TLCD3B, TLCD4-RWDD3, TLE1, TLE3, TLK1, TM7SF3, TM9SF3, TMA16, TMC4, TMCO1, TMCO4, TMED1, TMED2, TMED3, TMED5, TMED9, TMEM120A, TMEM120B, TMEM128, TMEM135, TMEM167A, TMEM167B, TMEM168, TMEM18, TMEM181, TMEM183A, TMEM184B, TMEM198, TMEM208, TMEM230, TMEM263, TMEM42, TMEM50B, TMEM51, TMEM53, TMEM59, TMEM60, TMEM62, TMEM68, TMEM82, TMEM86B, TMEM87B, TMEM9, TMEM94, TMEM97, TMEM98, TMF1, TMLHE, TMPRSS2, TMPRSS5, TMT1A, TMTC2, TMUB1, TMX2, TNFAIP2, TNFRSF19, TNFSF11, TOB1, TOM1L2, TOMM22, TOMM5, TOMM7, TOMM70, TOP1, TOP3B, TOR3A, TOX3, TP53BP1, TP53I11, TP53INP1, TP53INP2, TP73, TPI1, TPRKB, TPST1, TRAF2, TRAF4, TRAM2, TRAPPC2L, TRAPPC3, TRAPPC4, TRAPPC6A, TRDMT1, TRIB1, TRIB2, TRIM55, TRIP11, TRIP4, TRMO, TRMT1, TRMT10A, TRMT11, TRMT112, TRMT13, TRMT2A, TRMT5, TRMT6, TRMT61B, TRNAU1AP, TRNT1, TRPC7, TRPT1, TRUB2, TSEN15, TSEN2, TSEN34, TSLIG1, TSLIG3A, TSLIG3B, TSPAN15, TSPAN17, TSPAN3, TSPAN31, TSPAN8, TSPEAR, TSR1, TSR2, TSR3, TSTD1, TTC13, TTC14, TTC27, TTC31, TTC32, TTC38, TTF1, TTLL12, TTPAL, TTYH2, TVP23C-CDRT4, TXNL1, TXNRD1, TXNRD2, UBA5, UBA7, UBAC2, UBFD1, UBIAD1, UBL3, UBR3, UBXN2A, UCHL5, UCK2, UCP1, UFD1, UGDH, UGP2, UGT1A1, UGT3A1, UMODL1, UMPS, UNC50, UNG, UPB1, UPP1, UPRT, URAD, UROC1, USB1, USE1, USO1, USP14, USP53, UTP11, UTP14C, UTP15, UTP20, UTP23, UTP25, UTP3, UTP4, UTP6, UVRAG, VANGL2, VARS1, VASH1, VASN, VEGFA, VEGFB, VEGFC, VEZT, VIPR2, VMO1, VMP1, VPS13C, VPS13D, VPS45, VRK2, WASF1, WDR12, WDR18, WDR3, WDR36, WDR4, WDR43, WDR46, WDR55, WDR81, WHR1, WIPI1, WNT11, WNT7A, WRAP53, WTIP, XDH, XKR6, XKRX, XPA, XPO4, XPOT, XPR1, XTBD1, YAP1, YDJC, YIF1A, YIPF1, YIPF2, YIPF3, YIPF4, YIPF5, YIPF6, YJU2B, YKT6, YPEL5, ZBTB4, ZBTB49, ZC3H15, ZC3H7A, ZC4H2, ZCCHC4, ZDHHC21, ZDHHC4, ZFC3H1, ZFHX4, ZFP36L1, ZFPL1, ZFYVE1, ZFYVE28, ZFYVE9, ZIC5, ZMIZ1, ZNF107, ZNF512B, ZNF593, ZNF622, ZNF687, ZNF771, ZNFX1, ZNG1F, ZNHIT1, ZNHIT2, ZNHIT3, ZRSR2, ZSWIM5, ZSWIM6
